Gene lists read by software from the paper's tables and supplementary files (Rummagene). Names were converted to human gene symbols, whatever the organism studied; row order is not kept.

Genes (131): ABTB1, AFG2A, AKR1C3, AKTIP, ALKBH3, ALPK3, APPBP2, BCL2L1, BCL3, BHLHE23, C10orf67, C2CD4D, CARD11, CHKA, CNGA1, CNTN5, COL19A1, CST9, CTNNAL1, CYP46A1, DDX53, DHODH, DISP2, DOK7, DSPP, DUSP2, EDDM3A, ENC1, ENDOD1, EPHX1, EYA4, FOXL2, FRMD3, FSCB, GAN, GANC, GIMAP2, GRB10, H2BC13, H3C7, HPSE, HRCT1, ID2, IL1R2, IMPG1, KCNMB4, KCTD2, KLHDC8B, KRT23, KRTAP13-4, KRTAP2-1, KRTAP4-12, KRTAP8-1, LGR6, LRTOMT, LYRM4, MAP2, MRPL27, MRPL54, MSLN, MUC4, NAA38, NUS1, ONECUT3, OR1J4, OR1L8, OR56B4, OR5A1, OR6T1, OR7A10, ORMDL1, PABPC4L, PAK6, PEG10, PGCKA1, PGLYRP3, PI3, PKP4, PLCE1, POR, PPARD, PPP2R2C, PREB, PRICKLE4, PROS1, PRR15, PSAT1, PTPRR, PTRHD1, QPRT, RETNLB, RIOK1, RIOK3, RND1, RNF223, RTP4, SACK1F, SLC30A7, SLC38A5, SLFN11, SLFN12, SLFN13, SOCS2, SP8, SPHK2, SYCP2L, TAAR6, TAF1C, TAS2R42, TCP11L1, TM6SF2, TMC1, TMEM139, TMEM245, TMEM82, TNFRSF10D, TSNARE1, UBQLN2, WBP4, WDR25, WNT11, XDH, XRCC4, ZDHHC1, ZMYND15, ZNF513, ZNF597, ZNF620, ZNF701, ZNF770, ZNRF4
Column: mmc18.xlsx-irinotecan-Unnamed_1
Caption: Supplementary Table S4List of top genes identified by our pipeline

Genes (218): ABHD11, ACER1, ACRV1, ACSL5, ACSS3, ACTA2, AKAP4, AKR1E2, AKTIP, AP4S1, APLP2, APOL3, APPBP2, AQP6, ASCC3, ASPHD2, ATP6V1C1, ATP6V1C2, BAG1, BAX, BCAS3, BLMH, BMP2, BPIFB3, BRWD3, BTC, C15orf40, C17orf107, C1QTNF8, C1orf21, C4orf51, CAAP1, CARD11, CCDC120, CCDC87, CCNG1, CCSER2, CDKL5, CDKN1C, CDKN2A, CENPL, CENPQ, CEP15, CFL2, CGRRF1, CIMIP2A, COL18A1, COX4I2, CRCP, CTSS, CWC15, CYP39A1, DCAF13, DDB2, DDX27, DEPTOR, DGCR6L, DGCR8, DHX40, DISP2, DSC2, DSE, DYNLL2, DYNLT4, DZIP1, E2F1, EDF1, EFEMP1, EMC3, ENC1, EPHX1, ERAP2, EXD3, FA2H, FAM149A, FDXR, FIG4, FNDC7, FOXL2, FRMD8, GSTP1, GSTZ1, GTF2E1, GTPBP6, GZF1, H2AC21, HNRNPA2B1, IER5, IFI30, IFRD1, IFT46, IFT74, IGBP1, INTS6, IRF1, KCNK6, KCNMB3, KCNN4, KCTD2, KDM4C, KHDRBS1, KIRREL3, KPNA3, LARS2, LCP1, LIG3, LIPE, LMOD2, LRCH4, LRRC51, LURAP1L, MAP1B, MAP2, MIOS, MORN5, MRPL24, MRPL32, MRPL50, MSL3B, MYBL1, NHLRC1, NOPCHAP1, NPAS2, NRTN, OAZ2, ONECUT3, OR56B4, OR6C68, OR7C1, OR7G2, ORC3, OXR1, PARP11, PARP14, PBRM1, PCCB, PCOLCE2, PDHB, PEA15, PEG10, PGAP4, PHB2, PHF11, PHPT1, PI3, PKP4, PLAA, PLAC8, PLAT, PLCE1, PLGRKT, PMPCA, PPM1E, PPP1R7, PROKR2, PROS1, PRPF6, PSMC2, PTPRR, PYGB, PYROXD1, RAB20, RABL3, RABL6, RAX2, RFTN1, RNF13, RNF151, RNF223, RPL22L1, RPL27A, RPS27L, RTN3, SESN1, SGK2, SIMC1, SLC27A5, SLC38A5, SLC40A1, SLFN11, SNAPC3, SNAPC5, SNX32, SOCS2, SPAG7, SPATA18, SPATA7, SS18, STOML2, SYCP2L, SYMPK, SYNM, TAAR6, TCAIM, TIMP2, TMEM139, TMEM59, TMEM82, TNFAIP3, TP53, TRIM22, TRIM37, TSNARE1, TSPYL5, TTC39B, UBA5, WARS1, WNT9A, ZCCHC10, ZFP37, ZMYND15, ZNF207, ZNF280D, ZNF512B, ZNF586, ZNF597, ZNF618, ZNF774
Column: mmc18.xlsx-oxaliplatin-Table_S4I_Top_genes_indentified_for_oxaliplatin
Caption: Supplementary Table S4List of top genes identified by our pipeline

Genes (218): ABHD11, ACER1, ACRV1, ACSL5, ACSS3, ACTA2, AKAP4, AKR1E2, AKTIP, AP4S1, APLP2, APOL3, APPBP2, AQP6, ASCC3, ASPHD2, ATP6V1C1, ATP6V1C2, BAG1, BAX, BCAS3, BLMH, BMP2, BPIFB3, BRWD3, BTC, C15orf40, C17orf107, C1QTNF8, C1orf21, C4orf51, CAAP1, CARD11, CCDC120, CCDC87, CCNG1, CCSER2, CDKL5, CDKN1C, CDKN2A, CENPL, CENPQ, CEP15, CFL2, CGRRF1, CIMIP2A, COL18A1, COX4I2, CRCP, CTSS, CWC15, CYP39A1, DCAF13, DDB2, DDX27, DEPTOR, DGCR6L, DGCR8, DHX40, DISP2, DSC2, DSE, DYNLL2, DYNLT4, DZIP1, E2F1, EDF1, EFEMP1, EMC3, ENC1, EPHX1, ERAP2, EXD3, FA2H, FAM149A, FDXR, FIG4, FNDC7, FOXL2, FRMD8, GSTP1, GSTZ1, GTF2E1, GTPBP6, GZF1, H2AC21, HNRNPA2B1, IER5, IFI30, IFRD1, IFT46, IFT74, IGBP1, INTS6, IRF1, KCNK6, KCNMB3, KCNN4, KCTD2, KDM4C, KHDRBS1, KIRREL3, KPNA3, LARS2, LCP1, LIG3, LIPE, LMOD2, LRCH4, LRTOMT, LURAP1L, MAP1B, MAP2, MIOS, MORN5, MRPL24, MRPL32, MRPL50, MSL3B, MYBL1, NHLRC1, NOPCHAP1, NPAS2, NRTN, OAZ2, ONECUT3, OR56B4, OR6C68, OR7C1, OR7G2, ORC3, OXR1, PARP11, PARP14, PBRM1, PCCB, PCOLCE2, PDHB, PEA15, PEG10, PGAP4, PHB2, PHF11, PHPT1, PI3, PKP4, PLAA, PLAC8, PLAT, PLCE1, PLGRKT, PMPCA, PPM1E, PPP1R7, PROKR2, PROS1, PRPF6, PSMC2, PTPRR, PYGB, PYROXD1, RAB20, RABL3, RABL6, RAX2, RFTN1, RNF13, RNF151, RNF223, RPL22L1, RPL27A, RPS27L, RTN3, SESN1, SGK2, SIMC1, SLC27A5, SLC38A5, SLC40A1, SLFN11, SNAPC3, SNAPC5, SNX32, SOCS2, SPAG7, SPATA18, SPATA7, SS18, STOML2, SYCP2L, SYMPK, SYNM, TAAR6, TCAIM, TIMP2, TMEM139, TMEM59, TMEM82, TNFAIP3, TP53, TRIM22, TRIM37, TSNARE1, TSPYL5, TTC39B, UBA5, WARS1, WNT9A, ZCCHC10, ZFP37, ZMYND15, ZNF207, ZNF280D, ZNF512B, ZNF586, ZNF597, ZNF618, ZNF774
Column: mmc18.xlsx-oxaliplatin-Unnamed_1
Caption: Supplementary Table S4List of top genes identified by our pipeline

Genes (144): ABCB1, ABCC5, ABCD1, ACCS, ACCSL, ACTL7A, AFG3L2, AKAP14, AKTIP, ALDH7A1, AMFR, AP4M1, ARX, ATXN1, AVPR1A, BEND2, BID, BOD1L2, C10orf95, C1orf159, C1orf226, C1orf50, C9orf43, CALCOCO1, CAPN10, CAPS2, CCER1, CHODL, CNIH2, CRYBG3, DLX1, DRC11, DVL2, DYNLL2, EBF3, EPDR1, FAM170A, FBXL7, FBXO11, FBXO15, FKBP1A, FNDC7, FZD3, GDF9, GHRHR, GLRX, GMEB1, GORASP2, GPR108, GPR151, GPR156, GRIN2D, GSK3B, GUCY2F, H2BC13, H4C16, HARS2, HMGN4, HOXD13, HPSE, IFITM2, IL1RAPL2, JARID2, KHDRBS3, KLHL17, KLHL4, KRTAP13-4, KRTAP19-6, LAMTOR4, LDLRAP1, LETM2, LIFR, LRPAP1, LRRC51, LUZP1, LYSMD1, MACROH2A2, MAPK8IP1, MLH3, MRPS26, MS4A5, MUSK, NALF1, NDN, NEFL, NFIA, NINL, NMB, NPHP4, NPM3, OPN5, OR10W1, OR2D3, OR2T11, PAAF1, PHF23, PKN3, PLCZ1, PRR4, PRRT4, PSKH2, PSMG4, PTCD2, PTPRR, RAB21, RCAN3, RGSL1, RIT2, RPTOR, SAMD12, SAMD13, SENP8, SGSM3, SIRAL2, SLC16A2, SLC24A1, SLC25A34, SMIM13, SPINT3, SPP2, SPRN, SRMS, SRY, SYNDIG1, TAF1, TET1, TEX264, TEX35, THBS4, TMEM151B, TMEM26, TMEM64, TOR1B, UQCC6, WRAP73, XRRA1, ZBTB33, ZFP37, ZMAT3, ZNF479, ZNF512B, ZNF554, ZNF706, ZNF853
Column: mmc18.xlsx-paclitaxel-Table_S4J_Top_genes_indentified_for_paclitaxel
Caption: Supplementary Table S4List of top genes identified by our pipeline

Genes (144): ABCB1, ABCC5, ABCD1, ACCS, ACCSL, ACTL7A, AFG3L2, AKAP14, AKTIP, ALDH7A1, AMFR, AP4M1, ARX, ATXN1, AVPR1A, BEND2, BID, BOD1L2, C10orf95, C1orf159, C1orf226, C1orf50, C9orf43, CALCOCO1, CAPN10, CAPS2, CCER1, CHODL, CNIH2, CRYBG3, DLX1, DRC11, DVL2, DYNLL2, EBF3, EPDR1, FAM170A, FBXL7, FBXO11, FBXO15, FKBP1A, FNDC7, FZD3, GDF9, GHRHR, GLRX, GMEB1, GORASP2, GPR108, GPR151, GPR156, GRIN2D, GSK3B, GUCY2F, H2BC13, H4C16, HARS2, HMGN4, HOXD13, HPSE, IFITM2, IL1RAPL2, JARID2, KHDRBS3, KLHL17, KLHL4, KRTAP13-4, KRTAP19-6, LAMTOR4, LDLRAP1, LETM2, LIFR, LRPAP1, LRTOMT, LUZP1, LYSMD1, MACROH2A2, MAPK8IP1, MLH3, MRPS26, MS4A5, MUSK, NALF1, NDN, NEFL, NFIA, NINL, NMB, NPHP4, NPM3, OPN5, OR10W1, OR2D3, OR2T11, PAAF1, PHF23, PKN3, PLCZ1, PRR4, PRRT4, PSKH2, PSMG4, PTCD2, PTPRR, RAB21, RCAN3, RGSL1, RIT2, RPTOR, SAMD12, SAMD13, SENP8, SGSM3, SIRAL2, SLC16A2, SLC24A1, SLC25A34, SMIM13, SPINT3, SPP2, SPRN, SRMS, SRY, SYNDIG1, TAF1, TET1, TEX264, TEX35, THBS4, TMEM151B, TMEM26, TMEM64, TOR1B, UQCC6, WRAP73, XRRA1, ZBTB33, ZFP37, ZMAT3, ZNF479, ZNF512B, ZNF554, ZNF706, ZNF853
Column: mmc18.xlsx-paclitaxel-Unnamed_1
Caption: Supplementary Table S4List of top genes identified by our pipeline

Genes (60): ABRACL, ADAM12, AKR1C1, AOX1, ATOH8, C10orf67, C9orf85, CCDC14, CEP89, COL14A1, DDIT4, DENND2A, FBLN2, FOLR3, FRMPD4, FZD4, GDNF, GPC6, GPR50, H1-7, HDAC8, KLHL9, LYPD6, MDFIC, MLN, MROH5, MRPS31, MYL9, NLRP8, NPR2, NRSN2, NUMBL, OLFML2B, OR10A5, OR6C74, OR8D1, OTUB1, OXTR, PDE7B, PLEKHN1, PNPLA5, POU3F4, PRSS37, PRTFDC1, PRUNE2, PSKH2, RANGAP1, RERG, ROM1, SCD, SLC18B1, SLC35A5, SLFN11, SREBF1, STAM, SWT1, SYNM, TRMT1L, WTIP, XKR9
Column: mmc18.xlsx-pemetrexed-Table_S4K_Top_genes_indentified_for_pemetrexed
Caption: Supplementary Table S4List of top genes identified by our pipeline

Genes (61): ABRACL, ADAM12, AKR1C1, AOX1, ATOH8, C10orf67, C9orf85, CCDC14, CEP89, COL14A1, DDIT4, DENND2A, FBLN2, FOLR3, FRMPD4, FZD4, GDNF, GPC6, GPR50, H1-7, HDAC8, KLHL9, LYPD6, MDFIC, MLN, MROH5, MRPS31, MYL9, NLRP8, NPEPL1, NPR2, NRSN2, NUMBL, OLFML2B, OR10A5, OR6C74, OR8D1, OTUB1, OXTR, PDE7B, PLEKHN1, PNPLA5, POU3F4, PRSS37, PRTFDC1, PRUNE2, PSKH2, RANGAP1, RERG, ROM1, SCD, SLC18B1, SLC35A5, SLFN11, SREBF1, STAM, SWT1, SYNM, TRMT1L, WTIP, XKR9
Column: mmc18.xlsx-pemetrexed-Unnamed_1
Caption: Supplementary Table S4List of top genes identified by our pipeline

Genes (134): ACTR6, AHNAK2, AIFM1, AP3S2, AP4S1, APOA4, APOBEC3A, ASPHD2, BAK1, BLTP3A, BPIFB3, BRD10, BRWD3, BST2, C20orf202, CA13, CASS4, CCDC25, CCDC9, CHMP6, CHST11, CNDP2, COX15, CPT2, CWC27, DCP2, DOK7, DORIP1, DSE, DUSP12, DYM, DYNLT2, E2F1, EFNB2, EMP1, ETNK1, EXOC2, EXTL3, F8, FAM219B, FAP, FCN2, FOXI3, GALNTL5, GBP1, GIN1, GLRB, GNPTAB, GPR157, GPR45, GPR68, GSTA5, HDAC8, HDHD2, HSPA2, IFRD1, INHBC, IRS2, JAK2, KHDRBS3, KRTAP6-3, LONP2, MKNK1, MLLT3, MPLKIP, MST1, MT1B, MTHFSD, NACC1, NDUFA13, NDUFB11, NPR2, NRSN2, NUP37, OLIG3, PCDH11X, PHLDA2, PLAGL1, PLGRKT, PPL, PRICKLE3, PROCR, PROS1, PRTFDC1, PTPN23, RBM18, RELT, RFTN1, RIC8A, RPL13, RPL13A, RPL18A, RPP25, RPRD1A, RPS6, RRAGA, RTTN, RXFP4, SAMHD1, SEMA3A, SLC27A5, SLC29A1, SLC45A3, SLFN12L, SNTA1, SP5, SPRN, TAF1A, TAF9, TANGO6, TBCK, TESK1, TMEM43, TMEM47, TMEM71, TNFSF10, TOLLIP, UQCC5, VPS35, VTA1, WBP2NL, WDR36, YARS1, ZDHHC3, ZFP3, ZFTRAF1, ZKSCAN3, ZNF34, ZNF396, ZNF547, ZNF573, ZNF597, ZNF607, ZNF787
Column: mmc18.xlsx-tamoxifen-Table_S4L_Top_genes_indentified_for_tamoxifen; mmc18.xlsx-tamoxifen-Unnamed_1
Caption: Supplementary Table S4List of top genes identified by our pipeline

Genes (123): ACTR6, AGPAT3, AKT1S1, ALKBH4, ANKRD26, ANKRD42, APOBEC3A, ARK2N, ASPHD2, ATP6V1C1, BAK1, BCL9, BPIFC, BRD10, BST2, C1orf185, C4orf36, C6orf62, CAAP1, CAPN11, CCDC122, CCDC25, CDC37L1, COA1, COX15, CRYAB, CYP3A43, DEF6, DRC4, DSE, ECHDC3, EWSR1, EXOC2, FAIM2, FLNC, FMO4, FUOM, GPR3, H4C4, IFT74, IGFBP2, INTS3, IRS2, KDM4C, KLF3, KRTAP13-1, LONRF3, MAP1LC3A, MED12, MGAT1, MGMT, MPLKIP, NBEAL1, NDUFC1, NPTX2, NUDT7, OR14I1, OR1L8, OR7G3, OXR1, PARP14, PCDHB7, PLD1, PLEKHB2, PLEKHG4, PLGRKT, POLRMT, PRICKLE2, PRICKLE3, PROKR2, RAB40B, RAPGEF2, RBM18, RECQL, RFTN1, SAMD15, SAMHD1, SH3PXD2A, SHANK2, SHISA7, SLC25A16, SLC25A28, SLC36A2, SLFN11, SMG5, SNCAIP, SNTA1, SPATA17, SPATA31E1, SPRY3, STX8, TAAR8, TAPBP, THNSL2, TIGD7, TMEM225, TNFSF10, TNPO1, TSPAN8, UPP2, UQCC5, UVSSA, VTI1A, XYLT2, ZBTB3, ZFPM1, ZFTRAF1, ZNF175, ZNF221, ZNF320, ZNF324B, ZNF354C, ZNF441, ZNF506, ZNF518B, ZNF544, ZNF577, ZNF594, ZNF600, ZNF613, ZNF76, ZNF789, ZSCAN18
Column: mmc18.xlsx-temozolomide-Table_S4M_Top_genes_indentified_for_temozolomide; mmc18.xlsx-temozolomide-Unnamed_1
Caption: Supplementary Table S4List of top genes identified by our pipeline

Genes (175): ABCB1, ABCD1, ABT1, ACCSL, AIFM1, ALDH16A1, AP5B1, APH1B, APOBEC3A, APTX, AQP11, ARHGAP21, ASXL1, ATAD3B, BID, BTBD9, C2orf66, C4orf36, CASP9, CBX2, CC2D2A, CCDC25, CCDC89, CCT6A, CDC42EP2, CDC42SE1, CEACAM3, CELSR3, CENPB, CLIC4, CLMB, CNOT12, COQ3, CPNE1, CPPED1, CR1L, CSNK2A1, CSTL1, CXorf66, DCAKD, DDHD2, DDIT4L, DDRGK1, DEFB121, DNAAF8, DVL1, DYNLL1, DYNLL2, DYNLRB1, ELAPOR2, EXOC2, FRMD3, GHSR, GJB2, GLS, GOLGA7, GTF2H3, H2BC5, HAPLN2, HDAC1, HDAC4, HDAC8, HIP1, HIPK4, HLCS, HMGA2, HMGN4, INO80C, IRF3, ITPA, KAT2A, KAT6A, KCTD2, KRTAP5-8, LDHC, LDLRAP1, LUZP1, LYSMD1, MANEAL, MAPRE3, MBD3, MIER2, MRPS26, MRPS9, MS4A5, MUC4, MUS81, NAALADL2, NOSIP, NTN3, OR2A2, OXR1, PAAF1, PAG1, PANK2, PAPSS2, PARP6, PCSK9, PDE4D, PIAS3, PIGU, PILRB, PLAU, PLEKHA8, PLEKHG2, PLIN2, PLRG1, POFUT1, PPA2, PRICKLE3, PROM2, PRR5L, PSME3IP1, PTK7, PXMP4, QRFP, RAB12, RBCK1, RCAN3, RELL2, RGS22, RIBC1, RPTOR, SCD, SCN2B, SEH1L, SERTAD1, SERTAD2, SKIC3, SKIL, SLC18B1, SLC22A23, SLC25A3, SLC6A14, SMIM13, SMU1, SNRNP48, SREBF1, SSU72, STOM, STOML2, SYNGR3, SYTL2, TARBP2, TBC1D20, THBD, TIMM10, TMEM223, TMOD3, TMPRSS7, TRIB3, TSPAN16, UBAP1, UGT3A1, USP12, USP43, VCPIP1, VWA1, VWC2L, ZBTB37, ZBTB42, ZC2HC1A, ZFP3, ZNF146, ZNF184, ZNF283, ZNF488, ZNF619, ZNF701, ZNF716, ZNF771, ZNF785, ZNF843, ZSCAN31, ZSWIM7
Column: mmc18.xlsx-vinorelbine-Table_S4N_Top_genes_indentified_for_vinorelbine
Caption: Supplementary Table S4List of top genes identified by our pipeline

Genes (176): ABCB1, ABCD1, ABT1, ACCSL, AIFM1, ALDH16A1, ANKRD30BL, AP5B1, APH1B, APOBEC3A, APTX, AQP11, ARHGAP21, ASXL1, ATAD3B, BID, BTBD9, C2orf66, C4orf36, CASP9, CBX2, CC2D2A, CCDC25, CCDC89, CCT6A, CDC42EP2, CDC42SE1, CEACAM3, CELSR3, CENPB, CLIC4, CLMB, CNOT12, COQ3, CPNE1, CPPED1, CR1L, CSNK2A1, CSTL1, CXorf66, DCAKD, DDHD2, DDIT4L, DDRGK1, DEFB121, DNAAF8, DVL1, DYNLL1, DYNLL2, DYNLRB1, ELAPOR2, EXOC2, FRMD3, GHSR, GJB2, GLS, GOLGA7, GTF2H3, H2BC5, HAPLN2, HDAC1, HDAC4, HDAC8, HIP1, HIPK4, HLCS, HMGA2, HMGN4, INO80C, IRF3, ITPA, KAT2A, KAT6A, KCTD2, KRTAP5-8, LDHC, LDLRAP1, LUZP1, LYSMD1, MANEAL, MAPRE3, MBD3, MIER2, MRPS26, MRPS9, MS4A5, MUC4, MUS81, NAALADL2, NOSIP, NTN3, OR2A2, OXR1, PAAF1, PAG1, PANK2, PAPSS2, PARP6, PCSK9, PDE4D, PIAS3, PIGU, PILRB, PLAU, PLEKHA8, PLEKHG2, PLIN2, PLRG1, POFUT1, PPA2, PRICKLE3, PROM2, PRR5L, PSME3IP1, PTK7, PXMP4, QRFP, RAB12, RBCK1, RCAN3, RELL2, RGS22, RIBC1, RPTOR, SCD, SCN2B, SEH1L, SERTAD1, SERTAD2, SKIC3, SKIL, SLC18B1, SLC22A23, SLC25A3, SLC6A14, SMIM13, SMU1, SNRNP48, SREBF1, SSU72, STOM, STOML2, SYNGR3, SYTL2, TARBP2, TBC1D20, THBD, TIMM10, TMEM223, TMOD3, TMPRSS7, TRIB3, TSPAN16, UBAP1, UGT3A1, USP12, USP43, VCPIP1, VWA1, VWC2L, ZBTB37, ZBTB42, ZC2HC1A, ZFP3, ZNF146, ZNF184, ZNF283, ZNF488, ZNF619, ZNF701, ZNF716, ZNF771, ZNF785, ZNF843, ZSCAN31, ZSWIM7
Column: mmc18.xlsx-vinorelbine-Unnamed_1
Caption: Supplementary Table S4List of top genes identified by our pipeline

Genes (335): ABCB1, ABCC1, ABCD1, ABT1, ACBD3, ACCS, ACCSL, ACTA2, ACTR6, AGPAT3, AIFM1, AKTIP, ANKRD30BL, AP4S1, AP5B1, APOBEC3A, APPBP2, ARHGAP21, ARK2N, ASB17, ASPHD2, ATP6V1C1, BAK1, BAX, BCAS3, BCHE, BCL2L1, BEND2, BID, BPIFB3, BRD10, BRF2, BRI3, BROX, BRWD3, BST2, BTBD18, C10orf67, C12orf60, C15orf40, C1QC, C1orf159, C1orf185, C1orf226, C20orf202, C2orf42, C4orf36, C9orf40, CAAP1, CAMKK2, CARD11, CASP3, CASP9, CASS4, CCDC25, CCDC89, CCT6A, CDAN1, CDC37L1, CDIP1, CDKN2A, CEACAM3, CEP15, CEP20, CFAP20DC, CFAP92, CHST3, CLIC4, CLTA, CNOT12, COL27A1, COX15, CPT2, CR1L, CRCP, CRYAB, CSRNP3, CSTL1, CYP27C1, CYP2F1, CYP3A43, DDI1, DDRGK1, DHRS7, DHX58, DISP2, DNAJA1, DOK7, DSE, DYNLL1, DYNLL2, DYNLT4, E2F1, ENC1, ENDOD1, ENTPD3, EPDR1, EPHX1, EWSR1, EXOC2, FAM149A, FAR2, FBXL16, FKBP1A, FMO4, FNDC7, FOXL2, FRMD3, FSCB, FSCN2, FUOM, FZD3, GLDC, GORASP2, GPR108, GPR157, GSDMD, GSG1L, GSTA5, H1-7, H2BC13, H2BC9, HAPLN2, HDAC8, HEPACAM, HIPK4, HMGA2, HMGN4, HOXA2, HOXD13, HPSE, HSPA2, HTR7, ID2, IFI30, IFRD1, IFT74, IL1RAPL2, IRS2, JAK2, KCNMB3, KCNMB4, KCTD2, KDM4C, KDM4E, KHDRBS3, KIRREL3, KLHL17, KLHL27, KLHL9, KRTAP13-4, KRTAP2-1, LARS2, LDLR, LDLRAP1, LRRC10, LRTOMT, LUZP1, LYSMD1, MACIR, MAFA, MAP1A, MAP1B, MAP2, MAPRE3, MATN1, MBD3, MIER2, MKRN3, MLN, MORN5, MPLKIP, MRPS26, MS4A5, MUC4, NAB2, NDN, NFIA, NME4, NOSIP, NPHP4, NPR2, NR2F1, NRSN2, NRXN3, NUMBL, ONECUT3, OPCML, OR13J1, OR1J1, OR1L8, OR2A2, OR56B4, OR5T1, ORMDL1, OXR1, PAAF1, PANK2, PARP14, PARP6, PBRM1, PCOLCE2, PDHB, PDIA3, PEG10, PGAP4, PHB2, PHGDH, PHLDA3, PI3, PIWIL3, PKN3, PKP4, PLAGL1, PLAU, PLCE1, PLCZ1, PLEKHB2, PLGRKT, PLIN2, PMPCA, POLRMT, PPARD, PREB, PRICKLE3, PROKR2, PROS1, PRTFDC1, PSAT1, PSKH2, PTK7, PTPRR, RAMP2, RBCK1, RBM18, RBM48, RCAN3, RFTN1, RGS10, RNF223, RNF8, RORA, RPL13A, RPL22L1, RPS27L, RPS6, RPTOR, RRAGA, SACK1F, SALL4, SAMHD1, SCD, SERTAD1, SERTAD2, SGSM3, SKIC3, SLC18B1, SLC22A17, SLC22A23, SLC27A5, SLC30A7, SLC35F2, SLC38A5, SLCO3A1, SLFN11, SLFN13, SMG5, SMIM13, SMIM2, SMU1, SNTA1, SOCS2, SPATC1L, SPRN, SREBF1, ST6GALNAC6, STOML2, SYCP2L, SYNM, SYT17, SYTL2, TAAR6, TARBP2, TDRD7, TEX35, TMC1, TMEM139, TMEM218, TMEM47, TMEM82, TMPRSS7, TNFSF10, TRAPPC8, TRIB3, TRIM72, TSHZ1, TSNARE1, TSPAN16, TTLL8, TUBA4A, UBAP1, UFSP2, UGT3A1, UQCC5, USP12, USP29, USP43, UVSSA, VCP, VSIG8, VWC2L, WBP11, WDFY2, WNT9A, XKR6, XYLT1, ZBTB37, ZFP3, ZFP37, ZFP64, ZFTRAF1, ZMAT3, ZMYND15, ZNF280D, ZNF283, ZNF512B, ZNF530, ZNF597, ZNF618, ZNF619, ZNF701, ZNF716, ZNF740, ZNF770, ZNF771
Column: mmc19.xlsx-MultiDrugGenes-Table_S5A_Binary_matrix_indicating_genes_implicated_for_each_drug
Caption: Supplementary Table S5Genes and pathways associated with multiple drugs

Paper: PMC10787192 (part 2 of 2)
